Gene lists read by software from the paper's tables and supplementary files (Rummagene). Names were converted to human gene symbols, whatever the organism studied; row order is not kept.

Genes (1420): PTPRA TSTD1 IFT46 KAT7 ASPSCR1 PCMTD2 DNAJB12 VAT1 TSKS PRR19 PPIL6 SPDYA JKAMP NDUFC1 LYSET LIAS SMAD9 UHRF1 RAD9B MFAP1 DIS3L2 GOSR1 CCDC138 SENP8 AMN1 AFG3L2 CENPH C10orf90 SH3YL1 PWP1 NUTF2 TECR DAZL BBS5 PSMB1 RFK SEPSECS ARRB2 PRDM2 NEK6 RPA2 TXLNA PSD3 C4orf51 POLR2C PTDSS2 ULK4 KLK5 AARS1 AK2 PHLPP2 ATAD2 TAF9B EHBP1 HYLS1 TCF7L2 SYCE1 STARD7 ACACA SLC25A35 ANKAR SEPHS1 MRI1 DSCC1 TNRC6C GLB1L LSM14A POLK KDM4D FGD4 SNUPN NABP2 COX6A1 PNPLA4 RCN2 TIGAR SEC14L1 ACOT4 RNF125 PXYLP1 COX7A2 CYB561A3 AKAP7 PIGX SPATA17 CDC23 USP14 VPS45 SDHAF3 ST8SIA1 NR2F6 SIAH1 MYO15A MALSU1 NSD1 ADAM2 C18orf21 MTHFD2 PHAX SPDL1 SOS1 ZNF597 KNSTRN GNAL ZFAND1 RSPH6A LACTB REDIC1 RHBDD2 CPLX1 CNBD1 BRPF3 NDUFS1 NR1H2 RFX2 ITGAE MIMS1 ZDHHC14 ANAPC13 CAMTA2 ZNF44 SASS6 AAMDC HSDL2 TEAD2 PPFIA1 CERCAM TSC22D1 ZBTB21 H1-1 AP5M1 DIAPH1 SPECC1 CDH18 TMEM33 FAM219A SNX14 GAS7 POLD3 HECW1 PPA2 CALCOCO2 SF3A3 PAGE1 PTPN2 KHDC1 CSNK1D TBC1D32 RCN1 GTF3C3 EXOSC3 TAF4B CFAP96 NARF DHX57 PASK SSX3 PNPLA8 CAPNS1 AAGAB CDK5RAP3 FPGS BANF1 PSTK GFM2 TDRD6 SNAP23 HSPB9 PLAAT1 SLC25A31 DRC7 ACYP2 CHID1 SLC6A16 M1AP SETD3 PLBD1 WIPF2 UXS1 GPR160 TTC23L ADAM30 CCDC92 RBPJ TSPYL5 CPEB4 BBS4 RNF216 H3-5 COASY MAEL SLC2A5 USP46 SET BCL2L14 IHO1 RFX1 NACA2 IL17D CHKA PSEN1 SAR1B VCX3B FARP1 GALNTL5 RAMP1 CELF2 WIPI2 DNAAF5 PARP12 FNTA NHP2 CREBL2 CT83 PEX19 MOV10L1 VHL URI1 CHRNE C8orf82 C12orf56 BCL2L2-PABPN1 MDGA2 F12 EHD1 ISOC1 GMDS PHLDB3 HACD3 LY6G5C SLC15A4 ASH2L SLC35F2 SUN3 MRPS22 SCOC TP53BP1 PICK1 NUP43 CABYR TIMM9 DNTTIP2 PRMT7 CEP104 ZNF263 AURKAIP1 DIAPH3 IFT74 CTNNA2 CACNA1D SULT6B1 SULF1 CYLC1 RAB3IP SCRN1 POMGNT2 SCAP SLC25A46 BRD9 DNALI1 NPRL3 TNPO2 EIF3H GTSF1 GSTK1 AKAP13 RARRES1 FAM107B LCP1 MDC1 NDUFAF6 CAPS2 FUZ NEDD4L KLHDC2 BRDT GALC COL22A1 PRPF31 LUZP4 PSMB6 AP2A1 MORC3 CDKL2 TBCB ZNF789 KCTD13 KCNMA1 PRRX2 FAM177A1 LLPH PGK2 INPP5F BACH1 SRRT HESX1 ZNF428 PDP1 HDAC11 PCNT FAM13C CYTH3 DALRD3 STPG1 LDLRAD4 FAM50B CNGA4 TXNL4A C5orf47 VCX IMPA1 RB1CC1 TAS1R1 CRBN SRRM1 TTC28 SLC8B1 MORN2 BNIP2 CLN8 UNC50 LIMCH1 IGDCC3 MEIOSIN RBL2 SCIN RFPL3 SAC3D1 ZNF672 SCGB2B2 CYTH2 CCDC144A CHCHD4 UPP1 GOT1 ITCH MED21 FGL1 TSSK6 MRPS23 DNAJC27 VSTM4 RAB11FIP4 VAMP3 TDRD10 HOOK2 GRAMD1C PIP5K1A USP48 FCHO1 CAMSAP1 OSCP1 C1orf146 MLF1 TMEM91 DNAAF11 PGM3 PDZD2 P4HA2 NUTM1 ZNF502 BET1 DDX1 ASCC3 TTC12 MRPS21 ACOT13 PRDM9 MORF4L1 KIF9 VAPB ATP6V0C MTTP KBTBD7 ANKRD9 SLC38A9 GMPR DLGAP4 KLF13 CLNS1A SEC23B FBXO15 IFT38 TAF11 FBLN1 NKAPL RTN4 NDUFAF1 TMEM41A DPF3 PHF8 BRME1 FKBP5 IQUB EPCAM TBC1D31 DIXDC1 FAM9A CCDC102B NSUN4 FAM78A BROX ASTN2 MRPL20 ZNF569 CCNYL1 C10orf88 SQSTM1 ADAP2 TAF7 ZCCHC2 SH2B1 DNAI4 ART3 MOCS3 CNTNAP2 FMC1 YPEL3 SLC12A6 CATSPER2 MTERF3 MAGEB16 CCN6 IFT25 CDKN2C TXNRD1 AP5S1 GTF2E2 NTRK3 UQCRC1 FAF2 PEX11G RBMS1 ENTHD1 COPB2 TRMT5 TLCD3B NDUFAB1 DAW1 RELB SERGEF SLC25A44 XKR9 POC5 CETN1 BPI SDHAF2 PPP2R3C DNAI7 RAB14 CSNK1A1L TBC1D17 ZPBP2 CXXC1 NAGK MAD1L1 CCNJL SGPL1 MXI1 BBX ZSWIM9 DLST PDPK1 TAF2 THBS4 RPL10L KLF17 H1-7 KAT8 POU2F2 SMARCA2 TEX11 GPALPP1 RBBP8 SPTLC3 NLK RADIL SCG5 CARHSP1 POP7 ENPP2 CLDN10 CAST MSH6 LAMTOR5 ZFP64 ZMYND12 EPB41L4A RAD50 TARS1 ANKS3 SYCE2 FBXL12 PIGU WDR25 DMRTC2 GSTO2 ZNF891 SRR PTGR2 ACTL9 NME7 ELP6 NSL1 CCNB1IP1 ZNF839 TIGD7 SAG DHX40 ZSCAN21 USP8 ASCC1 B3GALT6 TTI2 EFCAB6 NEU3 GTF2H5 ATOX1 NDUFV3 MBTPS1 IARS2 CCZ1B ZNF100 AGGF1 CDC123 MED15 FTMT LAMTOR3 LRRC34 ANKRD37 PKD2L2 EFTUD2 PNLDC1 H3-4 CATSPERG SUPT3H EMC3 KANSL2 ADAM18 EPC1 MEIOB RGS12 PDCD6IP SHOC1 COPZ1 PGBD4 RBM6 SEC22C DBF4B MLLT10 PIGS DFFB PDE4A EVL COPS3 SLC20A2 ATAD1 RBMXL2 CDC14A RECK KNTC1 RUFY2 FAM217A TM9SF2 CFAP91 TAF1D SUN1 TMEM247 TMEM260 MAPK8 MAP7D2 SERP2 SSB CD19 TRAPPC12 CPAP RBM23 REC114 ANKRD30B MCMBP PHETA2 COX5A MRTFA TM2D2 TMEM192 MAGEB1 NDUFA3 GGTLC1 ANAPC16 UBE2U C18orf63 KAT6B GGCX DNHD1 ABCB9 SCRN3 EML2 ANKMY1 POLE3 CDC6 TRABD NAA20 PAGE2B NECTIN2 PLCZ1 TEFM RUBCN ZNF485 SMIM20 TRMT10C ACSM3 PSMA6 ZMIZ1 GLT8D1 RAI1 STK31 MAGOH ANKRD30BL TOPAZ1 TDRD1 FBXO43 SLC44A2 CREM KLHL7 FHAD1 PAGE3 PLK1 CCDC80 IL4I1 ZNF599 PIWIL2 EMC8 ZFAND2A PAGE5 E2F6 NRXN1 RAB40B IGF2BP3 RNF17 UBN1 ZNF707 ADGB SOBP AGPAT3 TXNDC9 NAA11 GPI ZBTB45 ZNF667 UAP1 RNF212 H1-6 HSPA4L NAA15 AGAP3 MAP4K1 RCC1 CARS2 FBN2 TST SAGE1 C1orf141 CCER1 FIS1 POTEC CCDC73 RTN4IP1 SKIL TBL1X SHCBP1L TRIM44 ACSL5 CIMAP2 CORO7 YIPF4 TKTL2 TMPRSS12 GLOD4 COIL CDKN3 TMEM209 PLSCR2 MAPK6 PASD1 RBM4B MALL POLE ADSS1 FAM153A FAM228A MRPL18 ABCA5 TAF7L CCDC28B TLK2 ZCCHC7 FOXN3 MRPL39 SIRT3 SMG6 GDF9 MEI1 RARA RPAP3 PLEKHB1 RABL6 STYX SYN3 CFDP1 TMEM216 RBM46 RBM15 DMRTB1 SOX30 MAP1LC3A MOAP1 ZNF254 EYS BAIAP2L2 COG4 ANKRD30A EIF5AL1 CPSF2 SNRNP70 FBXL22 LAIR1 LPIN1 STRADB IL5 SPATA2 LDHC PPHLN1 CNTN4 CBX1 NLRP1 PRKD2 IQCK KATNBL1 TF MAST4 C11orf58 OSBPL10 DRC9 XPNPEP3 DCLRE1B SPATA16 GXYLT2 LDLRAP1 ANAPC5 TAOK3 TLR3 C19orf38 PTPN6 NPL RUVBL1 NEK10 RPL3L SLC25A41 THRA OLA1 UQCC4 NEK3 MCF2L2 ADAD1 TUBA3C LRTOMT ZNF768 PPCS UQCRH SNX27 DRAM2 USP33 TEAD1 MFSD11 ERICH1 WBP2NL SLC35H1 CMC1 NDUFB5 COX7A2L SAXO1 CCDC30 CIMIP1 NCOA4 AHCY RPL39L MTRES1 KALRN POLR2F CHRAC1 TSPAN3 GML FAAP24 SNAP29 PIWIL4 SLC30A10 MNS1 CHLSN SRGAP1 TMEM170A CKAP5 BBS12 PIH1D1 ZNF57 MROH6 TRMT10A CACNA2D4 MOGS MAGEA11 COG8 ZFAT KCNQ2 SHBG COX6C ECHDC2 C17orf75 TSFM BUD23 LIMK1 CCDC28A UBXN1 MGAT4D BCKDK GCNT2 HLCS TBCCD1 TRIP4 TMEM266 ATP6V1E1 ALDH3A1 ZNF534 GARIN5A LMNB2 G3BP2 LARS1 ZC3HC1 ASB2 QRSL1 RNH1 CDK11B SAFB2 ZNF414 SUMF1 EPB41L5 SMOX FBXO36 ZNF331 KCNV2 COPS7B RBBP6 ATG12 POLR3K GTF3C5 VPS13B PTOV1 DCAF10 EFHB YEATS4 TIAM2 ENDOV AKNAD1 RSPH9 DCAF4L2 CIT CCDC18 MYH3 GEMIN4 SPEF2 FAM222B ZNF721 DENND6B MICU2 BOD1L2 CAPRIN2 PPP1R9A KLHL27 KIF20B CPT1C LRRIQ4 TEX14 PXMP2 RBCK1 PAK1 RPL6 CCDC146 MTHFD1L CFAP221 ANK2 MYO19 HMG20B LRRIQ3 ADAMTS7 SUMO3 FAM161A C6orf52 ANKRD62 ARHGEF28 FLVCR2 ACADL AFMID CCDC87 MYO6 KIF2B SMC5 CCDC57 POPDC1 YPEL4 MBD5 TOMM20L ANAPC4 PAPOLA DDX3Y CNTD1 DYNLL1 ESF1 TCP11 THAP8 DGKD GID8 PCED1A TEX101 CENPT PCSK4 GJA8 EFCAB10 PACS2 MBD1 FDFT1 STAG3 RUNX1 FBXO9 CEP97 PAGE4 PSMF1 PPIE TSPYL4 PFDN2 ING2 FHL1 POLR1D SMC1B DCUN1D1 ZNF638 CCDC106 PEX7 SNRNP200 LSAMP PRIMPOL C9orf43 ETFA PCGF6 ZNF200 MED19 RIMKLB PDHA2 DOK2 MGAT4C NUCLEOLIN IFT81 ZBTB17 CEP85L FAM221A CDK7 FAF1 ABT1 DNAJB6 LARP7 DDHD2 ANKRD28 SPIRE1 BAIAP2 COX4I1 NTAQ1 ORAI3 TK2 UQCRC2 ODF2 NDUFA6 SYTL1 GK2 CEP41 RRM1 CHCHD6 TDRD5 CTAGE1 CEBPZOS NUMA1 NSRP1 PSMA8 PARP10 PROSER3 ANKRD26 PRPSAP2 RAMAC EHMT1 RNF32 SSX1 CCPG1 RGS10 DENND2A ARMC1 AP1G1 AHRR PLPPR2 TTLL1 AKAP19 LRRC27 UBE2D2 TPD52 MLX COMMD9 CLN6 FBXO47 TWSG1 LYPD4 SNRPC SLC2A14 TOP1MT CISD1 SSBP3 PKN1 NRDC ACAP1 FAM216A RCCD1 MIER2 PEG10 IFT54 NOAZFP UGT3A1 MKKS MYBL2 NUDT1 JRKL TULP3 INSL6 TBCK NDUFB2 SPACA1 ADGRL3 SAE1 GABRB3 SLC1A6 MCMDC2 CLDN18 MED26 WDSUB1 ARMH4 FANCC C2orf42 CSAG1 ANAPC7 FASTK ZCCHC13 EXD1 CHCHD7 ANKRD42 PXDNL PRKACG KBTBD3 ZNF354A TARBP2 SLC39A9 MTO1 ASB5 TSEN2 PARN GGACT CCDC185 MTCH2 FTCD TM2D1 GTF2H2C PRICKLE1 ZGPAT ZFP30 PPP6R1 CCDC59 FOXR1 RHEB SOX5 DZIP1 ZBTB35 MGA NUPR2 KDM2B PSMD5 MICAL2 PACRGL GAK RMI2 FANCD2 ZNF239 ATG10 DNAH8 MAP3K13 FAM9B ADSL DYNC2I2 GJA9 ADAD2 SULT2B1 B3GALNT1 TMEM219 DPEP3 GPR39 NELFA RGL4 HSF5 PALB2 KIAA1143 SPSB4 PSMA1 CANX CYP2R1 FNDC4 FAM178B FANCD2OS CANT1 DCUN1D5 CLK4 PFN3 HDAC9 SLC9B2 BOD1 ZBED8L AKAP12 DOCK7 ZNHIT3 CLK3 TFDP3 CLHC1 KLHL24 BFSP1 CUTC CCDC158 WDR62 HSD17B6 ABCB1 CFAP100 NPIPB2 HYCC2 MIB1 ZNF143 VAC14 ZNF212 ACSS1 TEX12 FBXL5 MAGI1 GPAT4 ZNF560 RACGAP1 TIMELESS CRACD MTIF3 PRPS1L1 SHE CYB5D2 CCDC89 MICAL3 PMS2 DCAF4L1 ANKRD11 EIF2B1 KLHL12 IFT56 SKA3 SPRTN C3orf62 MPST PSMC1 ANKRD54 CDKL3 BCAS3 OTUB1 DNAI3 SENP2 EIF2AK4 DNAJC8 SPESP1 CCDC9 MIDEAS SNTG1 HSBP1 DNAH14 FECH NSMCE4A COPE CTCFL PLA2G6 COX7B2 PTBP1 PACC1 ZNF217 PSMD4 CREBRF ZCCHC10 IK DDX19B PABIR3 EPB41 TRPM4 RAI14 NUP42 HDGFL1 SPAG7 LRRC28 KRT86 BOLL DCAF4 RYR1 SIL1 COMMD1 SHC2 ZMAT5 PSMG2 MTMR9 LMBRD2 GLCCI1 TMC4 DPCD CCM2 MYO18B NDUFAF7 TARS3 C19orf84 GTF2H1 HNRNPH1 MPRIP JMJD1C DNAAF3 UPB1 DEGS1 CFAP206 PDCL2 RNF103-CHMP3 TSN CTPS1 PNKP NR2C1 CRACDL GEMIN6 RAPGEF5 THNSL2 TMED1 FKBP3 MRPL51 DUS3L RSPH3 GDI2 UBXN8 GINS2 NFE2L1 ARHGAP24 TMEM128 THOC1 PKIB EPB41L3 SAMD4A CSTPP1 ZNF454 UTRN MORC2 DPPA2 ZDHHC16 SLC25A12 SYCP2 PLAAT3 SETD4 POLR3F DUSP11 TULP2 CCNB3 ACR TIPIN WDR59 PROCA1 RMDN2 IZUMO1 FLYWCH2 ACSS2 ZNF639 RNPEP PCDH15 MAPK10 VAMP8 DHX58 CCDC25 TOP6BL ARL2BP IL13RA2 ZFYVE16 ZSCAN5A NR1D2 OIP5 ALPL SUV39H2 DUSP21 CAMTA1 CETN3 WFDC3 MFSD1 UIMC1 PHF19 ACTRT3 HIGD2B OSCAR RGS14 CCNA1 PCNA ZNF444 RBPMS2 PRKCB ULK2 EXOC3 MGMT PABPC3 PRPF4 DAB2IP UHMK1 PRPF18 UROS VPS53 HOMER2 RGS6 TDRD12 ARL16 DNAI1 MYT1L DNAAF6 SMUG1 RNF20 RCAN1 FAM47B DAP3 ANKRD7 SUGCT LIN7B TDRD15 FAM234A KCTD19 ABHD8 XRCC5 SIGLECL1 MLH3 DEDD2 MEN1 DEF6 PRKAB1 ODF2L COA1 TOX4 ATPSCKMT TPD52L3 SHKBP1 SPIRE2 FAXDC2 DARS2 PDCD2L FXN NRDE2 MAP7D3 ZNF280D LOXHD1 SREK1 BRI3 RAB18 AKR1B1 ASZ1 DNAJC18 MANBAL NXT2 PRAME ZNF793 FMR1NB PAGE2 SSH2 MDFI SLC7A7 CT55 SPG7 PPP1R27 KRT72 AAAS SLCO6A1 ABHD12 POM121L12 SIGIRR NUFIP1 LYSMD4 ATRAID HORMAD1 SUCLA2 DEGS2 PPAT ZNF846 BNIPL NDUFS2 DCTN5 PIERCE2 IGF2BP1 LIG4 CIITA ICA1L IFT22 PRPSAP1 ADAM32 CDKN1C EEF1AKMT4-ECE2 ZFAND3 TDP1 PAFAH2 ARHGEF37 SHTN1 ANKRD31 OSBP2 NSMCE1 MATCAP2 TEKT3
Column: 13148_2020_854_MOESM1_ESM.xlsx-Table_S5_Sperm-soma_DMRs-Unnamed_3
Caption: In order to select patients for whole-genome bisulfite sequencing (WGBS) analysis, we measured H**1**  Additional file 1: Table S1 Clinical parameters. Table S2.MEST, H19, XIST and DDX4 methylation values obtained by DBS for the 133 sperm samples. Table S3. WGBS statistics. Table S4. WGBS methylation values for the 50 imprinting controls regions. Table S5. Annotations and WGBS methylation values for the 2764 soma-sperm DMRs. Table S6. WGBS methylation values for the Luján et al. 2019 DMRs. Table S7. Annotations and WGBS methylation values for the NC-NMO DMRs. Table S8. Primers for generating amplicons for targeted bisulfite sequencing. Table S9. Average WGBS methylation values (minimum coverage 5) for the subset of CpGs analysed by DBS in 17 NC-NMO DMR. Table S10. Statistical comparison of WGBS and WGBS CpG subset values (WGBS_s5). Table S11. Average DBS methylation values in 17 NC-NMO DMR. Table S12. Statistical tests concerning NC-NMO DMRs. Table S13. Methylation values of the 14 CpG sites in the H19 locus. Table S14. CpG3 methylation values in the T and G alleles in the TG group. Table S15. Statistical tests concerning individual CpG sites of H19. (XLSX 1,188 kb)

Genes (1946): MSANTD4 SSX2IP FAM9B MRPS23 PRPF3 CCNT1 UXS1 MEAF6 NR2C2AP HECTD1 ANAPC7 DOK2 LIMCH1 TOR1AIP1 RNF187 TBCB FBXL5 PPFIA1 PNPLA4 TRA2A KIF27 HOOK2 ZBED5 PRAME CPLX1 GATAD2B ZNF414 TOP6BL ITCH SNW1 TJP1 TRAP1 GLRX2 IRF2BPL TECR LARP7 EXOC6B DGUOK WDR59 CFAP20 ZNF534 DLGAP4 PABIR3 PCOLCE2 HECW1 NEU3 BLMH GPN3 AURKAIP1 TERF1 LARS1 MFSD11 TEX12 RYBP BMS1 NRXN1 EBAG9 COPS7A YIPF4 DUS3L NUPR2 COX7B2 TLCD3B GMPR PLAAT1 ZFAND1 DIS3L2 EML2 TPD52L3 PHLPP2 TDRD6 CYP20A1 MYCBP ZCCHC7 DTX2 MOB1A PRRX2 DHRS11 SPATA2 ACYP2 RAMP1 RBM15 NSUN4 SERP2 DCAF4L2 ANKRD42 NXT2 TAF5 PCMTD2 C4orf36 ARMC5 MYO15A NFRKB PDPK1 IHO1 SPG7 MYO6 NUP210L SHC2 SMARCE1 BBX SLC6A16 UCK1 HDAC4 CDKN2D C1QTNF4 MAPK10 RGS12 PXYLP1 FAM107B SLC25A14 PAQR3 DHX15 POLD3 RNF2 JOSD1 CHKA RPL7L1 DRC8 GCNT2 TKTL2 MOV10L1 TAF2 SAG LRRC28 H2AJ YEATS4 PCGF5 CDK5RAP3 JKAMP DCXR POU2F2 UQCC4 POMT1 IMPA1 EIF3A EI24 PLSCR2 CMTR2 FBXO43 EVL KANSL2 ANKRD9 GTF2E2 SRR GEMIN4 ZC3HC1 ZNF143 UAP1 ABCB1 SNRPC OSBPL8 BRDT NRDC AP1G1 GALC MRPL17 SPRTN TTC23L CCAR1 GAS7 ARPC1A ADAM18 TBC1D15 FAM170A RNF157 FANCD2OS CLASRP SUMO1 CCDC152 MCF2L2 GTF3C3 DNAI1 DNAJA2 H3-4 CCZ1B CCM2 PKN1 KLHL7 NUDT1 CASC3 CCDC80 ENHO RCC1 LRRD1 IZUMO2 ZNF428 GET1 IFT81 SPATA3 DICER1 GABRB3 LMAN2 MYO19 MAP3K13 KCTD6 SAXO6 RECK TEX22 PSMD14 KLHDC2 PRPS1L1 ZWILCH ZCCHC10 MGA LANCL2 DSN1 RYK USP48 CDC6 VRK1 NLK MRPS6 ADGB CDK20 CDKN3 RTCB SNAP91 ZHX1 MLF1 PSMB1 VHL POLR2D DZIP1 ANKMY1 ATAD1 SOS1 OSCP1 PGGT1B SMC3 ATG101 GAPVD1 LAPTM4B PTGR2 COIL CEP15 NUP85 INSL6 ARL2BP TLR3 ANKRD37 RFESD UTRN NAA30 DEMA1 CCDC86 MCMBP FBXL12 HACD3 PACRGL CMSS1 ZSCAN5A AKAP11 SRP19 PIGX SLC38A9 SCAP TMEM128 TULP4 ZNHIT3 DAZL POLA2 TXLNA RRM2 KHDC1 BACH1 TACO1 MTMR9 UBE2C CDC20 SHOC1 LDLRAD4 DCAF8 CAB39 CNTNAP2 KLHL27 PMS2 RNF125 SUMO3 DHPS LAMTOR5 ZNF444 MED21 CLPTM1L MYO18B CHMP3 XPNPEP1 PLK4 SLC2A14 CNOT8 KLC3 IFT22 C5orf47 TMEM266 FXR2 PRKAB1 LACTB MCM6 TRA2B LRPPRC MFHAS1 CTSV FBXO47 GNPNAT1 SPATA16 SETD3 PPP4R3A RALA MCM5 RC3H2 MEIOC RAB8A FLVCR2 MIIP CHCHD6 UHRF1 MTHFD2 TEKT3 BOD1L2 ZNF254 MGAT4C FKBP4 EXOSC6 TCEA1 IMPACT ARL4D ACACA SHMT1 AKIRIN2 TCTN1 ZNF212 DTNBP1 TAOK3 TDRD10 ZFP64 GK2 TOP2A MT3 CDC50A ASNS SGPL1 PPP3R2 SYCP1 TULP3 COL22A1 ACR PARP1 CHORDC1 CHLSN EFCAB10 RAF1 SNAPC1 DOCK7 CERCAM AGPAT3 ZNF555 DCUN1D5 TSTD1 RAD51 PPP4R2 DHDDS KBTBD7 DDX1 RUNX1 NME8 SLC25A35 VCX3B FBXL20 ARIH2 SULF1 DCK PSMD2 CYTH3 VCX VPS45 ISOC1 ZNF839 MDM4 SLC30A4 CLN6 MBIP EIF4G3 ODAD2 TCTN3 RBM46 CPEB4 SERGEF GOSR1 HINFP TCP11 RNF8 CREBL2 SMKR1 UBXN8 RCCD1 CTNNA2 KPNA6 NEK6 NDUFV2 REDIC1 TOX4 GCFC2 TRIM37 PAGE4 TTC12 MYO9A CDC14A REXO2 AHRR C1orf141 SLC27A5 STEAP1 RFC1 CDKL3 CYLC1 NFE2L1 DNAJB1 RFPL3 CXXC1 TIMELESS LIN7B IL17RA MTERF3 SPATA22 POLE PKIB SLC25A37 TMEM181 CCNYL1 PIGH ACSL5 NUCLEOLIN TRAPPC12 CSNK1D IPO8 DRC9 COX8C LAMTOR3 MIER2 GMCL1 UBAP2 SMARCA4 PDHA2 FPGS SPMAP1 BBS12 CLPB RLF DCAF4 EIF2B3 AAAS FAM177A1 FAM168B NDUFC1 ATIC PPP4C ZBTB35 GTF2A2 SETD4 FKBP3 SNRNP200 TBC1D32 PAPOLA DPH7 KIF22 PGF AFF4 LDHC TRMT10C KCNV2 PDCD6IP PABPC1 CENPM ZC3H6 HDAC9 DNAJC18 TAF7 NDUFA6 RAD50 ATG5 CCNB3 WDFY4 RMI2 MIPOL1 PSMA1 GSS SLC7A7 HAUS6 PARL GNPDA2 TOMM20L USP50 UGT3A1 RIMKLB CACYBP CAMLG MIS18BP1 ZBTB43 SCIN RPL22L1 B4GALT3 RCN2 MYBL2 SYCE1L CCDC126 PLAAT3 KNTC1 USP8 PYCR2 COPZ1 ANKRD30BL DUSP21 RNF138 CSNK1A1L ADSS1 UNC5D PRR36 CCDC30 CDK7 PSMC3 ZNF599 HESX1 STYX MTMR3 ALDH9A1 SLC15A4 SLMAP TOPAZ1 LIN9 SSBP3 TRIM44 MICU2 CNNM1 PITPNA SRGAP1 ZFR RNPEP ARL6IP1 HOMER2 ZNF91 PAGE5 ZFAT ZNF639 TOMM40 GINS2 LRRC34 PTDSS2 EPB41L5 GPI CCDC102B ENDOG MEIOB TSFM WDR5 CFAP91 CKAP5 DAD1 PLEKHB1 MSTO1 RBPJ ZFAND2A PTPN6 TUBA3D NR2C1 LYRM2 TSPYL6 HDAC5 PRDM9 CCNB1 NEDD4L GPCPD1 HM13 RABEP1 PPP1R35 MRPS22 SDAD1 DYNC2I2 ZNF44 SART1 ANKRD31 ICA1L THUMPD1 ZNF738 TBCCD1 HDGFL1 TXNRD3 TBC1D17 RFK CYTH2 VAPB SNAPC3 WIPF2 TLK2 TIPIN AXDND1 SLK TCF12 FBN2 METTL3 RGS14 KLF7 HYLS1 SYN3 C1orf87 CPAP ADAD2 ADAD1 ZFYVE16 ADCK2 SOBP NIPA2 TEX13A GPR39 GAR1 PIGS GJA8 DNAL1 METAP1 HUS1B C11orf24 ZNF846 GPR160 EIF5A KASH5 PRELID2 SNX27 MBD5 PAGE2B CCDC90B BRD4 ULK2 B3GALT6 CATSPERG MEN1 GID8 PTAR1 GPKOW XRCC5 CANT1 POLE2 CITED4 PIH1D1 EZH2 SPECC1 CCDC117 KATNBL1 DRC7 SOX5 POTEC OSBP2 KPNA1 PI4KB FAM50B PRKACG ZBTB48 ALDH3A1 NT5M EPCAM PDLIM5 TOP1MT PCDH15 TSEN2 SEC23B ZNF217 TNPO3 TDRD12 KPNA3 AKR1B1 NOPCHAP1 MICU1 B3GAT2 ITSN2 TMEM91 PHF8 KALRN CETN1 CHTOP SPDYA RALBP1 CASP7 LPIN2 RSBN1 TSSK6 ARSA MAPK1IP1L SDHB POU5F2 CLDN10 CRCP ALPL NDUFV3 ANKRD62 ZNHIT2 ECE2 GAK ROR2 CCNB1IP1 BCL10 ZDHHC13 TASOR CSTPP1 TMEM192 MEIG1 TTC28 PLBD2 ZNF766 PEX19 ZNF454 SYTL1 TAF9B SUN1 RARA AKAP7 NRBF2 YTHDC1 LMBR1 ATL3 POLR2F TTLL11 SCRN1 CEP295 TPD52 G3BP2 FGD4 NDUFS1 ADAM32 CELF2 MSH6 WDR41 PSMD12 KHDRBS1 FIS1 ZNF638 CDKL2 SSH2 PEX11G KAT6A IL4I1 DRC11 ACAP1 STAU1 PSMB6 RNF212 STARD9 SLC22A16 EYS UBE2Q2 COA1 ELAC1 ART3 FN3KRP ING2 UBE2K NSD1 TIMM17A BCL2L14 AIMP1 TDP1 HSDL2 SRP54 CREBRF PDP1 VPS53 RPS19BP1 AGA ZNF688 PHAX LY6G5C DHX34 PROCA1 TRPM4 MDFI INPP5F SIGIRR TBC1D12 ZNF461 CCER1 PDXDC1 SRPRB NLRP1 ARL6 SNAP47 BRPF3 TNIP2 RBM44 HLCS ASCL2 CFAP221 ACTRT3 NPL UBXN1 CCDC57 KLHL12 RNF175 ALKBH7 CISD1 CCN6 RAP1B PSMA8 CNTN4 SETD1A REC114 TSC22D1 MORF4L1 TMEM263 HAT1 UBE2Z DGKD MIEN1 SVIP PHLDB3 KAT6B SPPL3 WWP1 CYFIP1 FAM153A SPACA1 RRP15 UQCRC1 AKAP12 C4orf51 CPT2 DDX53 MOGS CALCOCO2 TTC17 CARS2 RSPH3 CDKN1C LOXHD1 MGMT NUS1 SDCCAG8 DPEP3 COPS3 MAD1L1 AKT2 NAA20 HEATR4 SPIRE1 GRB10 MED26 GFPT1 MTAP CEP97 THOC1 CRACDL NAA11 COASY FAM9A PCNT DMRTB1 SPDL1 RPL39L TUBA3C LDHAL6A SERTAD3 TAF3 FANCD2 TARBP2 ATG4C CAPZB SPPL2A PAGE1 ELL ARFGAP3 PPA2 SETX TSKS IFT38 HPRT1 FAM76A UBE2D2 TRABD RANBP2 DLST RBBP8 RFX1 SF3A3 GNAL KLHL11 LAIR1 NUP58 CCZ1 TMEM219 GMDS IFT52 KIFC1 C17orf107 NSMCE1 ARL4A SLC30A10 UPF2 DNHD1 ZNF32 PREB SMARCA2 ZCCHC13 ZNHIT6 RBM4B DHX9 IL13RA2 CT83 CRBN MED30 PPP6R1 RAN EIF4G1 NPRL3 TXNL4A KPNB1 PTPN2 COX5A ASTN2 CATSPER2 MCMDC2 GK ZSCAN21 EIF5AL1 IFT54 LRRC72 OTUB1 CMTM7 DNAJC15 CEP41 SDHAF3 PBK DNAAF3 PICK1 RMDN2 CLPX SAC3D1 SMUG1 RAB40B KIF2B FNDC4 MRPL19 SYPL1 CDK12 ZNF502 EPB41 MKKS CDC25A GPATCH4 NACA2 TTI2 LZTS2 HERC4 PGK2 TMEM216 NEK5 SYCE2 ZNF569 LNX1 TALDO1 M1AP RPIA ACOT4 ITGAE RNF216 FHL1 RBM42 CENPV RNASEH2C HSPA4L HSF5 GGTLC1 TMC5 LSM14A NEK3 HENMT1 FAM178B MAP7D2 ELP6 TEAD1 LUZP4 AKAP19 ZFP30 ANKRD30A CHAMP1 FAF1 ZDHHC14 ASB1 UTP6 PAGE2 VPS36 EIF3D TCTN2 ZNF768 IARS2 BCL2L11 UBE2U E2F6 CABYR PDCD2L DNAAF5 NTPCR LIAT1 THNSL2 H4C3 PDLIM4 GINS1 TSPYL5 THAP8 MAGOH FNTA DPF3 NARF IFT25 GEMIN6 CSTF2 UQCRC2 RBCK1 FOXN2 CDIN1 LUC7L2 COPE MSH2 MAPK6 LY6H SLC25A33 PEDS1 SIAH1 IQCC STOX1 ABT1 VAMP3 DEGS1 IFT56 SAE1 HNRNPC ZNF280C DPY19L1 COX7C CTPS1 GTF3C6 SLC25A44 AGGF1 DDX39A MED7 RGL4 SACK1D SDR39U1 EIF5 ZSCAN31 CIMIP1 KRT86 CARNMT1 CCDC9 FAM8A1 DYNLL2 RUBCN ZNF100 MLLT10 AKNAD1 CANX SNRNP70 TOMM5 RNASEH2A HORMAD1 PKD2L2 LEMD2 DPH2 MGAT4D ACER3 C19orf84 ACADL PARP16 BTBD10 TXN2 NDUFA10 DHX58 NME7 ADAM30 TCF7L2 POLR3F SPSB4 COG4 KLHL24 MRPL34 FAM78A NUP160 URI1 SUMO2 MRPL39 LETMD1 DESI2 C10orf90 SLC12A6 DDX3Y EXOSC3 ABCA5 IER3IP1 BOLL SCT ARRB2 INO80C SENP6 SENP2 NOAZFP POC5 CFAP100 TARS1 C5orf15 MED4 FUZ SRRT UHMK1 CLHC1 PCSK4 KLF11 TMED1 SGTA GRIPAP1 PELP1 STARD7 ACADM PRDM2 RBBP6 GSPT1 PEX7 NEK4 CFAP36 CT55 DDX19B CHCHD7 TP53I3 MAGI1 CTAGE1 LMBR1L MAP1LC3A ZNF672 KLF13 RYR1 TMEM107 DAW1 CCDC68 PDCL ZMIZ1 TSN SULT2B1 DDX10 ADGRL3 BRAT1 TXNDC9 ZNF76 UBB ASB2 ATG10 DIXDC1 OSBPL10 BANF1 BPI BNIP2 ANKRD26 ANHX ETNK1 SNX14 PSTK MXI1 KBTBD3 AP5S1 MDGA2 ATAD2 PHYKPL CIT NCOA4 SPAG7 NDUFS2 THRA KIF20B ARMC1 OSGIN2 PPP2R1B FOXN3 YPEL4 NUB1 AKAP13 CDK11A RPAP3 CEP20 MRPL16 WDR18 SPTLC3 CBX1 MYT1L FTMT MAGEB16 MAPK1 NDUFAF1 YPEL1 KAT8 NR2F6 HABP4 PTPRA PAFAH1B1 TM2D2 SNX16 DIAPH3 MIMS1 CLK4 NSMCE4A PHF20 PCGF6 PASD1 MROH6 CCDC138 DDX50 SLC25A31 VAMP8 RCN1 TDRD5 DNAH8 PWP1 SLC9B1 MAEA SOX6 UPP1 RAB14 EID3 GATAD2A ODF2L GDPD1 UBE2H DNAJC8 POMGNT2 SNF8 DEGS2 CXADR RBMXL2 SYAP1 RPL10L RFX2 TAOK1 ZNF239 RABL6 RSL1D1 MIDEAS VPS26A NADK2 MAPK8 RBM25 CCDC146 TMEM41A ACTL9 RHBDD2 FARP2 PPP2R2A ECSIT SLC35H1 TMEM31 BAIAP2 SUN3 SLC35F5 TMPRSS12 ZNF560 ABHD12 ETFA ANKRD30B ADNP2 DUSP11 IGDCC3 SOHLH2 TJP2 TINF2 U2AF2 ZNF664 ACSS2 VDAC3 PIWIL4 KCTD13 PXMP2 PAFAH2 MRPL18 SUMF1 MAGEA11 COCH EXT2 SEPHS1 MAGEB1 CPT1C PNKP SOX30 SEC14L1 MYH3 TOR2A PRICKLE1 NAGK GABARAPL1 RBM5 PLPPR2 CNBD1 DDX4 HNRNPH1 FOXR1 MPST CAPRIN2 LPIN1 LCP1 MAMDC2 FBXO15 SLC31A2 TMEM170A TIGAR APEH PGD RRP1 GIGYF2 PSMC1 WDSUB1 METTL13 C1orf146 DNTTIP2 LYSMD4 GDI2 MALL AP2A1 ATG14 PSMD4 NGDN LSM8 BBS5 GAGE2A DYNC1H1 ECHS1 ABRA TM2D1 WHAMM ARPC2 ANKAR DBF4B RGS6 SMARCD1 SRSF10 MAST4 RUVBL1 TMEM242 RACGAP1 FAM32A TFDP3 NDUFAF6 GSTO2 ZYG11B NRDE2 CCNC GTSF1 SLC1A6 SLC44A2 ZNF331 BCAS3 IST1 CCDC112 RAB41 AK2 RNF103 MYL6B PSMD5 ATXN7L3B KIF2A TRNAU1AP SNX4 ERICH1 VAT1 FARP1 CCDC150 UBN1 ACTR10 RNF167 COMMD9 ZCCHC2 SLC71A2 RTN4 VMA21 PIK3C2G PSMB7 PEG10 NELFCD CLK3 NDUFB3 YIPF6 NDUFB4 PNN SPAG4 USP14 TMEM237 DHRS9 IQUB CLDN18 MAP4K1 MTCH2 PAIP1 AKTIP WBP2NL COX6C SMG6 P4HA2 CDH18 EFCAB6 BNIP3 SIVA1 LIAS POLR1D SEC61A2 USP7 CHCT1 EHBP1 USP1 PIWIL2 RGS10 KCNMA1 KANSL1 TOR1B FANCG MACROD1 ERCC1 SHKBP1 C1orf56 PSEN1 MLH3 ZPBP2 NAP1L4 JADE1 MYDGF TPX2 ZNF136 C12orf56 DDHD2 KHSRP ATE1 IGF2BP1 ASZ1 AQP11 PRR19 AMN1 C2CD5 TDRD1 DNALI1 PLEKHF2 CEP85L RAB4A SMOX GGH ZNF721 TTC1 TNRC6C RPA2 SCAPER CCNJL GMEB1 SHTN1 TBL1X DEPDC7 FHAD1 TNPO2 CETN3 CUL5 NSUN7 SNRPB PTPN1 ADO ME2 MPHOSPH6 MESP1 TSPAN3 FDX1 MALSU1 GLB1L TMEM108 EXOC3 TANGO6 EHD1 ANKRD28 DEF6 TDRD15 PLD6 FAF2 CAMSAP1 IDH3B FLYWCH2 SIMC1 KNSTRN VPS13B PIGU CCDC18 ADAM2 ULK4 ANAPC5 BCL7B PRKCB MTRES1 PPP1R9A SLCO6A1 DNAI3 TIAM2 SPOP ZFAND3 NDUFA3 BCKDK NDUFB6 TSLIG3A CTHRC1 BAZ1B TP53BP1 FER FGL1 IGF2BP3 EPB41L3 TMX1 MAP7D3 SSBP2 SUPT3H IZUMO1 JMJD1C SS18L2 RBL2 EMC3 LUC7L FDFT1 KRCC1 DENND6B NUP214 RRAGC SCG5 SSX1 PFN3 SPEF2 RAB18 ZMAT5 TAF4B PNLDC1 RORA PPIL4 CRLF3 KLF17 MOCS3 XRCC2 TFDP2 PDCL2 RAPGEF5 EHMT1 HMGXB4 ZNF789 C16orf90 UGP2 MKRN1 GTF2H1 AP5M1 WDR43 CLN8 PUS7 TOMM20 ZBTB16 ANAPC4 ERCC2 FECH RAB11FIP4 RAB3IP STRADB AFG3L2 CCDC185 GSTK1 MTIF3 FCHO1 RBPMS2 SAP18 COX6A1 CKAP2L AAGAB ZNF57 EPC1 SAMD4A TM9SF2 FAM221A MAGOHB C9orf43 SGSM3 PACC1 CCNA1 MRPS31 SAR1B PAPOLB IFT46 C1QTNF3 EIF5A2 C16orf46 ENDOV CACNA2D4 RWDD2B MYO3A TWSG1 GLCCI1 EYA3 BRD9 LARP4 MTMR14 CDK11B PSMA6 CDC123 LAMP1 MOK PSMF1 SASS6 ZNF487 FAM204A PDE4A TMEM33 MEI1 MED19 FAM220A SNTG1 CSGALNACT2 ASPSCR1 TMED4 CCNY UBA52 DHX40 THBS4 LMBRD2 SIRT5 PABPC3 ZBED8L AMZ2 FASTK CCDC89 TAF11 FAM13C YY2 ENOSF1 TEX261 TEAD2 COX7A2 NR1H2 ECHDC2 CYB5D2 MTO1 CDC23 CCNE1 ATP6V1H GML TLN2 RAI14 G2E3 CTCFL KLHDC10 C18orf63 PARP12 BDP1 LRRIQ4 RNF19B FXN ZNF263 PRKCI H1-6 ZNF354A CLNS1A PNPLA8 PPIE ANKRD11 ZNF485 SNUPN HUWE1 ACSBG2 BFSP1 RUNDC3B MICAL3 SPATA24 H3-5 ANK2 COX7A2L VTI1B FMR1NB SNX10 PPM1B PLA2G6 SNRPD1 FAM234A CENPN CCDC73 LSAMP EIF2AK4 DNAJB12 TM2D3 MFAP1 PFKP DAB2IP COPB2 RPP30 CYP2R1 PLCZ1 GBA1 RIF1 MICAL2 MRPL15 MRPL4 DHX30 C19orf53 CHRAC1 UBA2 RRM1 PRKD2 FBXO4 CAPNS1 RUFY2 ENPP2 ADSL PIP5K1A PAK1 CFAP53 MND1 EPRS1 FKBP5 ZBTB32 OIP5 SSB C2orf69 BET1 CHID1 DPPA2 BAIAP2L2 DIAPH1 DCUN1D1 GALNTL5 CCPG1 SKIL PPAT MRPL20 SMAD9 SIGLECL1 POM121L12 SKA3 ARHGAP9 PAGE3 RNF17 PRPF18 BAZ1A RAE1 ENTHD1 DNAH14 MED16 USP33 NELFA NDUFAB1 VAC14 PPP3CC STK31 RAI1 LDLRAP1 ASH2L SPATS2L SAFB2 NUP42 HSPA9 KDM2B TAF7L NKAPL NASP NTAQ1 MNS1 KAT5 CMC1 SHCBP1L EFHB ASB5 CCSER1 UNC50 ARHGEF28 MDC1 NT5C1B RPA4 CFAP206 SPG21 ZNF571 MRTFA PHF19 FBLN1 TMEM247 TOMM22 CCDC116 PHACTR4 RAB20 HDIP1 TMEM260 G3BP1 BRI3BP ZBTB17 ANKRD7 DORIP1 ZNF714 PLK1 ZNF200 GPAT4 YJEFN3 KLK5 ASPM DNM1L RAB6A CIMAP2 TIAL1 DNAJB6 LARP1B MBTPS1 ZNF280D H1-7 UPF3B MTHFD1L C18orf21 MED28 DCP1A BOD1 CHAF1B RSPH6A MATCAP2 ASCC3 SET ZNF326 SUV39H2 CREM GRAMD1C NCOA6 IMMT H1-1 CARHSP1 CCDC158 PRPSAP2 ACBD3 RHEB PABPN1 FBXW9 SMIM20 CRACD CDC73 COA8 NAA16 TEX101 DPM3 ACSS1 ARHGAP24 CAST C2orf42 TIMM13 CFDP1 MANBAL GOT1 MTIF2 SRRM1 RBM6 MAEL SSX3 CEP78 CEP112 PSD3 CDK2AP2 NHP2 NUMB TMEM106C DCPS SERHL2 FTCD AGAP3 POP7 ARL13B RC3H1 CCDC144A GLOD4 FMR1 NEK10 FANCC SMC5 MLX BBS7 CENPH CENPL SEC63 GGACT PDZD2 TEX15 HSBP1 C1orf52 GTF3C5 MEX3D LIMK1 CCDC174 UGGT2 SLC2A5 WIPI2 ZGLP1 AKAP1 TTLL1 SYCE1 RNH1 SMDT1 TTLL7 AHCY GTF2H2C FAM161A NOC3L DCAF4L1 KPNA5 ZFAND4 ACAT2 EIF2AK1 RCAN1 FAM228A NTRK3 SMU1 VSTM4 CCSER2 ATP6V1G1 CTDSP2 SNX3 YTHDF2 KIF9 USP16 POLR2C FAM135A YPEL3 ST8SIA1 PRPSAP1 VPS4A MRPS35 RSPH9 GXYLT1 OLA1 PXDNL DNAAF11 TEX11 PPM1G EMC4 HNRNPM FAM47B ODF2 TK2 CHCHD4 RB1CC1 SRSF12 SREK1 EIF2S2 TRIM61 VGLL3 KCNQ2 PISD ASCC1 ATAD5 UIMC1 MRPS21 IL17D
Column: 13148_2020_854_MOESM1_ESM.xlsx-Table_S5_Sperm-soma_DMRs-Unnamed_6

Genes (30): KCNAB2 BRSK2 CNTNAP2 LMF1 NANOG TULP2 MGRN1 MISP PPARA MYPN EHMT1 VCAN SPIRE2 AGAP1 GABRG3 SUCLA2 SLC27A6 PFKP NBAS BRINP3 CLDN18 TMEM179 LINGO1 MSANTD1 MRO SGCZ ZNF704 SEPTIN14 FUT8 CSMD1
Column: 13148_2020_854_MOESM1_ESM.xlsx-Table_S7_NC_vs_NMO_DMRs-Unnamed_3

Genes (8): VCAN MGRN1 PFKP MSANTD1 TULP2 LMF1 MISP SPIRE2
Column: 13148_2020_854_MOESM1_ESM.xlsx-Table_S7_NC_vs_NMO_DMRs-Unnamed_6

Paper: PMC7204326
